Source: Rummagene, which extracts columns of genes from supplementary tables. Genes are given as human symbols even where the study used another organism, and not in the table's order.

Genes (7): E2F4, TGFBR1, CDC25A, RBL1, CDC25C, MYC, CDC25B
Column: Data_Sheet_1.doc-0-Gene_ID
Caption: inhibited by WG-391D among the genes involved in the promotion of G2/M phase transition (**Figure S1**)  Click here for additional data file

Paper: PMC6463794
